Paper: PMC4624812
Source: Rummagene, which extracts columns of genes from supplementary tables. Genes are given as human symbols even where the study used another organism, and not in the table's order.

Column: pone.0141773.s001.xlsx-Sheet1-Protein_1
Caption: shown in Fig 2. It consists of 727 distinct proteins participating in 861 relations (**S1 Table**)  Molecular Relations in the Beta-Catenin Network.(XLSX)  Click here for additional data file
Genes (698): CTNNBIP1, CCR5, WT1, RAG2, TFF1, CSNK2A1, ASH2L, KCNH8, BCL2L1, LEF1, FASN, HBA1, UHRF1, IL1B, ITGA2, SFTPD, SP3, F9, PRKCZ, CXCL12, KRT1, SOD1, NHERF1, RAPGEF2, CDH11, CUL1, HDAC1, FGFBP1, GRIA2, MYC, EDN1, SP5, MET, CNTN1, EPHA2, CCL2, CARM1, ETS1, ERBB3, AREG, TLE2, DVL1, SIRT1, MMP2, ARHGAP32, CSF3R, CASP8, H1-2, PRKACG, SERPINB5, SALL1, PNRC1, SELE, CD40, CDK6, NR5A1, ADORA1, MYBL1, MAPK9, FZD5, CCN1, CA9, DVL2, YWHAB, IGF2, CBLL1, PITX2, WNT3A, SALL4, HOMER3, MUC1, ELF3, ENAH, TLE4, SMAD2, FOXO4, UBE3A, RAC1, POU1F1, CDK5, ACP1, CDC42, KCNH4, DLG5, GNLY, NUP98, SOX17, ZCCHC12, GADD45A, EFNA1, SIAH1, CDH5, CXCL8, AKT1, LSP1, TNFRSF10B, NFYB, NCAM1, LRP5, ELK1, FCGR3A, CASP3, KLF4, CBY1, MMP13, DVL3, CPS1, FRAT1, TADA3, NEUROG1, NLK, BRCA2, BDNF, HSD11B2, MITF, YWHAZ, BCL9L, LYN, MICA, PPARA, DEFA3, FOXA1, SAA2, PIK3R1, ERBIN, B4GALNT2, RANBP2, CCL11, CDKN1B, PLA2G4A, PTPRM, LMNA, SPAG9, EGF, LRRFIP1, LDLR, KIF5B, FGFR1, LEP, TGFB1, TOB1, COL1A1, FSCN1, CYP1B1, JUN, MAPK12, NFYC, SOX1, TRRAP, COPS2, IFRD1, FGL2, IL3, HLA-F, SLC9A1, MSX1, TNFRSF11B, FANCC, PTPRC, MYF5, TBXT, BOC, KDR, VIM, ITGA6, NOD2, CACNA1G, VASP, ROBO1, APH1A, CD80, CHD8, DLL1, NUP62, IL4, OGN, HNF1A, HTT, PSG1, YWHAG, CTBP1, ACTN4, LTB, CUL4A, TSC22D3, THBD, GUCY2C, CD14, TCF7L1, CD1D, STAT5A, CD19, MSR1, RELB, NCOA3, SMARCA4, CFTR, FCAR, TGFA, ICAM1, HMGCS2, CDH10, DNM2, PAK4, MT-CO2, RANBP3, MMP12, LTF, ELANE, RAB5A, HIF1A, EZH2, CTNND2, NFYA, CSRP1, MEP1B, AMER1, C3, PTHLH, DDB1, CSNK1E, CXCL9, DSC3, EHHADH, RXRA, PCSK1, UGT8, CYP19A1, CLDN2, VCAM1, NUMB, IRF4, PARD6A, MMP26, APOE, CEBPA, FAS, IGF2BP1, CCL5, PTN, FN1, BRCA1, CSNK2B, TNF, AXIN1, CCNB1, ITGB2, NCOA1, CDKN1A, PRKX, IGFBP5, JUNB, HIPK2, AVP, CDH6, BCL2, LEO1, PCK1, AKR1B1, CDH18, HOXA10, ACP5, EMD, HBP1, MEF2C, AGXT, JUP, NCOA2, PKD1, FDPS, ITGAX, GSK3B, PTPRZ1, CCND1, NRCAM, NOS2, CSF3, PICK1, NFKB1, MEF2A, PTPN13, NUP153, UBP1, YAP1, HMGB1, SMC4, CDH7, NF2, TWF2, ARMC8, PKP2, VWF, DFFB, ZYX, CDH1, TMPO, MAP3K8, RAB8B, ACP3, ABCC1, CDK5R1, KAT2B, FER, HMOX1, DKK1, BCL9, GNRHR, MED1, GLIS2, LBP, CSNK1D, MPO, IL2, EBI3, APC2, HSPB1, FGA, TBL1Y, KMT2A, YWHAH, TRIP10, AR, AKR1C1, OAS2, CDC73, CCND2, ADAM10, PLAU, CDH15, AJUBA, PTPN14, CDC27, HDAC6, PTPA, MAGI2, SNAI2, NFKBIA, ILK, GFRA1, PSEN2, F12, CYP1A1, TLE1, CCR2, CXCL2, ITGB1, GNA12, PRKD1, GADD45G, UBE2D2, RUNX3, GNRH1, NTRK2, GPX4, HDAC4, UCHL1, GSK3A, PTPRK, PCK2, TF, CDON, CHUK, IRF1, TACR1, XPO1, DACT1, CEL, A2M, TADA2A, HMGCS1, ARHGAP10, ELN, CALCOCO1, FGF13, NECTIN1, CDH16, CDH9, RNMT, KCNIP4, COPS8, VEGFA, MMP11, MAPK14, RET, BNIP2, GNA13, KRT19, TNIK, PCNA, RUVBL1, PIN1, HP, NECTIN2, TLR2, PIP5K1C, ABL1, AJAP1, GALR1, CTTN, CD86, MYO6, FOXO1, SCD, EXOC3, PSENEN, FBXW11, FYN, MMP9, PRKACA, MMP3, CTNNA2, HNF4A, IER3, MDFIC, CYP27B1, TCF3, CRYZ, CDK2, ADA, PRKCI, TRIM26, ERBB2, KAT7, FHL2, INCENP, CTNNB1, CTNNA3, PTPN6, MAPK8, ITGB7, FAF1, EDA, EP300, APH1B, CDH3, DAZAP2, PPM1A, ESRRA, PTPRJ, PPARG, DNASE1L2, IGF1, CETP, GADD45B, CDH4, SPP1, CCL3, VEZT, E2F1, CDH8, SPRR2A, SERPINB9, CDX4, NOL3, SMAD3, TK1, IGF1R, CD79A, MED12, NR4A1, KIFC3, EP400, SERPINC1, VCL, EXOC4, AP1M1, HGS, PTK6, RBBP5, FBP1, NCSTN, PYGO1, GRIN2D, UBE2B, PROP1, ADH6, ITGAL, TAC3, TERT, TP53, CAMK4, RUVBL2, ADH7, IL1A, SATB1, ADIPOQ, KANK1, MME, CSF1, BCL3, CABLES1, PRKCA, SPIDR, TGFBR1, IL1R1, SLC10A1, TJP1, IL6ST, RAB7A, PELP1, CGA, SKP1, ITGAE, IGFBP1, TFAP2A, PTMA, F3, SOX6, FGF4, F8, MYOG, ACE, KCNMA1, ABCB1, FOXM1, CD40LG, NR5A2, ADCY7, LRP6, SNX1, GDNF, ATF3, MLLT10, MEN1, PLEKHA7, IFNAR1, SPN, CD69, FHIT, USP9X, RETN, IKBKB, ALX4, TIMP1, COPS5, IL5, FMN1, CSNK1A1, CREB1, HDAC7, CSNK2A2, SUV39H1, EGFR, ANGPTL4, CTNNA1, KLKB1, APOA1, PRKACB, RARA, COPS3, TCF7, PPP2R5A, S100A9, TAX1BP3, CYP21A2, MYO7A, PDGFB, TPH1, HIC1, AGT, MAGI1, APC, IFNG, RRM2B, TIMP2, SREBF2, SREBF1, PTPN1, CDH2, CXCL1, IQGAP1, PDE7A, ITGA5, GSTP1, CD83, NUDT6, B2M, AFP, SMAD7, IL10, IVL, TNFRSF10A, PIGR, APOB, SRC, MDM2, PTK7, TNFSF10, VCAN, PLK1, PIK3CA, MGAT3, TCF7L2, SAA1, PARD3, STX4, NR0B2, EZR, JRK, RNASE2, PITX3, CTNND1, PREB, CREBBP, NEURL2, CRHBP, MMP7, ID1, APOC3, NQO1, ALOX5AP, RBX1, PPBP, PKP4, EPX, LIPC, IL12B, TOP2A, PPARD, MAT2A, HLA-DOA, PAK1, NT5E, IL2RA, HPX, TBL1X, CCNE1, PPP2R5D, FANCL, LTA, CSNK1A1L, TNC, GRIK2, HSPA4, GRIP1, CDH24, RNF4, JADE1, F2RL2, FBLN1, MAPK11, PTPRU, PTPRF, AXIN2, UBE2L3, ADRA2B, AKT2, UBA1, TFF3, ID2, XDH, ACACA, CXCL3, CPEB1, SMARCA5, BTRC, TCF4, NR3C1, SMAD4, MAP2K6, PTPRG, ACTN1, CACYBP, YWHAQ, FOS, IL6, DOT1L, PGR, CTSB, FOXA2, ESR1, PTPRB, CCL7, CYP11A1, FLT1, IL1RN, RB1, TFPI2, PSEN1, RUNX2, NOTCH1, DKK4, TLE5, HINT1, FOXO3, DLGAP1, UBC, TBL1XR1, CDH17, YWHAE, PTPN11, LIMA1, KAT2A, AHR, CAV1, IFNB1, TGFBR2, CCL4

Column: pone.0141773.s001.xlsx-Sheet1-Protein_2
Caption: shown in Fig 2. It consists of 727 distinct proteins participating in 861 relations (**S1 Table**)  Molecular Relations in the Beta-Catenin Network.(XLSX)  Click here for additional data file
Genes (7): AR, LEF1, TCF7L2, NFKB1, CTNNB1, CEBPA, ESR1
